Paper: PMC5346709
Gene lists read by software from the paper's tables and supplementary files (Rummagene). Names were converted to human gene symbols, whatever the organism studied; row order is not kept.

Column: oncotarget-07-79217-s003.docx-0-Well
Caption: synergy and strong synergy respectively. Using this criterion, 58 and 33 compounds exhibited synergistic (**Supplementary Dataset S2**)
Genes (23): WHR1 SEMA4D CLIC1 UBA7 HMX1 C12orf57 F10 ACKR2 ENPP3 ATP5PF F9 PLEKHM1 F8 C7 GPANK1 H1-0 HSPB8 F2 MSH5 BAG6 ARHGEF15 DIO3 C2
